Paper: PMC8606538
Gene lists read by software from the paper's tables and supplementary files (Rummagene). Names were converted to human gene symbols, whatever the organism studied; row order is not kept.

Column: fonc-11-738177.nxml--Involved_enzyme_or_protein
Caption: alterations to promote tumor cell viability, proliferation, migration, and invasion in ovarian cancer ( **Table 1**)  The roles of enzymes and proteins involved in cholesterol metabolism in ovarian cancerHMGCRFDFT1SQLESREBP2LDLRSOAT 1ABCA1ABCG1LXRSR-B1
Genes (7): ABCA1, ABCG1, FDFT1, HMGCR, LDLR, SQLE, SREBF2
